Paper: PMC5207793
Source: Rummagene, which extracts columns of genes from supplementary tables. Genes are given as human symbols even where the study used another organism, and not in the table's order.

Column: v1.xml-Table_3-Genes
Genes (10): CALCA, CCL2, CNR2, CSF1, GCH1, GDNF, HTR2A, KCNQ2, PNOC, PTGES

Column: v1.xml-Table_4-Genes
Genes (7): CCL2, CNR2, GCH1, HTR2A, PNOC, PTGES, TRPV1
